Paper: PMC7672651
Source: Rummagene, which extracts columns of genes from supplementary tables. Genes are given as human symbols even where the study used another organism, and not in the table's order.

Column: ijms-21-08196-s001.xlsx-Hoja1-Gene
Caption: Click here for additional data file
Genes (90): AMBRA1, ARSB, ATG10, ATG12, ATG13, ATG14, ATG16L1, ATG2A, ATG2B, ATG4A, ATG4B, ATG4C, ATG4D, ATG5, ATG7, ATG9B, ATL3, BECN1, BIRC6, BNIP3, BNIP3L, C9orf72, CALCOCO2, CHMP2B, CHMP4B, CLN3, CLN6, CLN8, CTNS, CTSA, CTSD, CTSF, DNAJC5, EPG5, FAM47E-STBD1, FUCA1, FYCO1, GAA, GALNS, GBA1, GLA, GLB1, GNS, GRN, GUSB, HGSNAT, HTT, HYAL1, IDS, IDUA, IRGM, KIF5B, LAMP2, MAN2B1, MANBA, MAP1LC3A, MAP1LC3B, MFSD8, NAGLU, NBR1, NCOA4, NIPSNAP1, NPC1, NPC2, NUFIP1, OPTN, PHB2, PLEKHM1, RAB33B, RAB7A, RTN3, SGSH, SLC17A5, SNAP29, SPG11, SQSTM1, STX17, STX7, TAX1BP1, TECPR2, TOLLIP, ULK1, ULK2, UVRAG, VAMP8, VPS33A, VPS41, WIPI2, YKT6, ZFYVE26
